Paper: PMC11384093
Source: Rummagene, which extracts columns of genes from supplementary tables. Genes are given as human symbols even where the study used another organism, and not in the table's order.

Column: mmc1.xlsx-components_original_data-Common_name
Genes (829): CYP1A1, KIF11, PLEC, PTPRF, MAPK8, VCP, RARG, CYP11B1, PARP2, PDE4A, AKR1C2, CSNK1G1, KDM5A, TYMP, CYP2C9, CALCA, TRPM8, PGD, STS, IGFBP2, SLC16A1, MKNK1, PNP, EDNRB, MYLK, PDPK1, PTGS1, AMY1A, FPR1, HSP90AA1, PARP1, RPS6KA5, GPR35, ADORA1, PRKCH, GLI1, PLA2G10, NAT1, HSPA1A, GBA2, PIK3CB, ALOX5, ADORA3, FDFT1, CCKBR, C5AR1, HSD17B3, PTGER3, NUAK1, PPARD, HNF4A, KLK1, CTSV, KMO, INSR, NR1H2, CNR1, EZR, ENTPD2, STK36, GSK3A, SNCA, CASP7, RORC, PSMG3, CSNK2A1, SRD5A1, LDHB, CTSC, FABP3, SLC2A1, TAAR1, PAK4, CMA1, ARG1, FASN, CLK1, CXCR2, HCK, PDE2A, TGFBR1, NOX4, CES1, MME, PIM2, THRB, ROCK2, TXK, PRKACA, TRPA1, CYP17A1, CAPN1, XIAP, GLRA1, PTPN2, GSTP1, UGCG, BAD, F10, MMP8, ACVR1, PPARA, PITRM1, PLAU, HDAC8, STK17B, PTGER2, PPM1A, ERN1, RXRA, CCR5, CXCL8, NEU4, GPER1, TBXA2R, PRKCE, STAT3, GRIA1, CDK7, FABP2, PGF, HDAC6, PLAA, TACR3, RPS6KA4, HSD17B2, CTSS, ASAH1, CHRM2, ACLY, KISS1R, EPHA2, GSTM2, PPP1CC, DAPK1, SLC6A2, CNOT7, FKBP5, MAPK3, CASR, IDE, MAP3K8, CXCR4, AURKC, CSNK1A1, PHF8, ALDH1A1, BIRC5, FTO, SERPINA6, PYGM, GLUL, GRIA2, AKR1B1, QPCT, GAK, PDK1, ADAMTS5, ALOX12, NUDT1, RASGRP3, MMP14, XDH, GANAB, GSTA1, MAK, MAOA, KLKB1, AMPD2, CALM1, OPRL1, EPHB4, HDAC5, SLC6A3, CYP51A1, FLT1, NTRK1, P2RX3, KDM4D, PLA2G2A, DHODH, ACACB, TOP2A, SLK, MGAM, PGR, SMO, PLA2G5, KDM2A, HPGDS, KDM6B, MDM2, HTT, CTRC, TERT, HTR3A, GPBAR1, GCG, CDK4, CDK13, SLC22A6, RPS6KB1, RXRB, DGAT1, HCRTR2, MMP7, SLC6A9, DYRK1A, F7, LCK, GBA1, SLC7A5, HTR1A, ALDH2, IGFBP4, PGGT1B, GLO1, PIM1, IMPDH1, HSP90AB1, RORA, CTSK, PDE4C, CFD, AR, CDC7, CA5B, YWHAG, VRK2, SLC9A1, DRD4, CYP2D6, GRB7, PKN1, PIK3R1, SCN2A, PDGFRB, SIRT1, LIMK2, EGFR, KCNMA1, FLT4, TSPO, PTPN1, AURKA, MMP9, SCN9A, KCNN4, ESRRA, PADI4, PHLPP2, KDM4A, CCR4, LARS1, SORT1, IDO1, PFKFB3, TLR8, CHRNA7, GRM5, PTGER1, BMP4, GCKR, GABBR1, ENPEP, PTPRS, ECE1, BCHE, AKR1C1, CA3, S1PR3, PTGDR2, TYMS, NEU3, PRKCB, TACR2, HDAC9, SGK1, IMPDH2, PABPC1, EPHB2, COMT, WEE1, CYP24A1, PPARG, IL6, IKBKE, CCR3, CDKL5, HTR2C, EPHX2, MGLL, LIPC, CDC25B, PTK2, SLC6A4, CCR1, FABP1, IDH1, PDE10A, CTSA, DAO, CD38, UGT2B7, CHRM5, KDR, RXRG, ACKR3, NPBWR1, F9, SYK, TNKS, HRH1, GSK3B, CPT1A, ALPL, LRRK2, CYP1A2, LNPEP, OXTR, HSD11B1, QDPR, NMUR2, LTB4R, MMP25, PTGFR, TAOK2, DRD3, CES2, TUBB3, DUSP3, HAO1, CHRM4, CISD1, PRKD1, LSS, LIMK1, MCHR1, KDM4E, MCL1, GLI2, CD274, BDKRB1, KDM5B, NFKB1, CDC25C, PLAT, CDC25A, AMPD1, MMP10, JAK3, SLC2A2, SIRT2, CTNNB1, CYP19A1, EIF2AK2, KCNH2, PDE5A, ADORA2B, ME1, CHEK2, NEK1, FOLH1, S1PR2, AKR1C4, GCGR, ABCC9, MALT1, PTGDR, SLC5A2, PNMT, CCR9, TLR4, FGFR3, HCAR2, CTSL, PTK6, MST1R, HAO2, CREBBP, MAP2K4, CYP1B1, MARK1, HDAC7, IRAK4, NEK6, GSR, ANPEP, AOC3, PTPN6, ADA, FABP5, AKR1B10, TOP1, PADI3, PLA2G7, VEGFA, ESRRB, AKR1A1, NR3C1, CDK9, TYK2, KIT, TAOK3, JAK2, MMP2, MAP2K1, ERBB2, GPR18, CCKAR, HDAC4, GPR55, RPS6KB2, HDAC2, CHRNA4, AHR, HCRTR1, GRK6, HTR2B, FUT7, PIK3CG, ABCB1, ACACA, GUSB, CRHR1, MMP13, PON1, ADRA1D, AXL, MAP4K4, CHEK1, ALOX15, PRKCZ, MAPK11, CYP26B1, PLA2G1B, MMP15, DHFR, CYP11B2, MAPKAPK2, PIK3CA, PDE4D, IGFBP6, KDM3A, PRMT1, HTR7, TYRO3, MGMT, PLK1, KCNA5, NPY5R, CAMK2B, OPRM1, PGK1, LDHA, GRK7, CACNA1G, PDE3A, GRM4, F2R, HMGCR, FYN, MAP3K10, SCN10A, NADK, PLK4, TBK1, RET, LGALS7, TTR, PRKCI, ALOX5AP, SLC22A2, ABCC1, CDK8, AKT1, ADAM17, PDE4B, FABP4, PDE9A, PHOSPHO1, DYRK2, CYP2C19, THRA, ADCY10, NAALAD2, MVD, DRD2, KLK2, HTR4, MTNR1A, FEN1, PRKCG, BCL2L1, ADRA1A, APLNR, RPS6KA2, ADRA1B, GRK2, OPRD1, ESR1, MKNK2, GPR17, TBXAS1, HSP90B1, PLG, MET, CTSD, SLC15A1, HSD11B2, SLC10A1, CTSF, NQO1, MMP26, P4HTM, MAPK10, HRH2, TK2, MAPT, CA6, REN, ACP1, NEK2, PHKG2, CA12, CAD, TRPV1, TDP1, RAF1, GZMB, RELA, EIF4H, HSD17B14, SLC29A1, PTGIR, PTGES, SLC1A3, F2, CBR1, SLC13A5, LCT, ERCC5, CILK1, FKBP1A, CAMK2D, PRKACB, CA13, PREP, IGFBP5, ADRB1, TYR, KDM5C, AVPR2, TNFRSF10A, VAV1, SLC28A2, CPT2, ITK, CASP3, NOS2, ABL1, GABRR1, ICMT, F11, CA5A, CXCR1, POLA1, PTK2B, CA2, MPL, G6PD, FFAR1, CFTR, ADRA2A, BCL2, PCSK7, CXCR3, KDM1A, DYRK1B, DCTPP1, DPP8, HDAC3, HSD17B1, FGFR1, CCNT1, TLR9, TTK, DRD5, CA14, IKBKB, GRIN2B, PRKCA, GCK, MTOR, MAST3, KCNA3, APEX1, P2RY10, MMP16, ADORA2A, SPHK1, HTR2A, TK1, MERTK, POLB, S1PR1, HIPK4, NR1I2, PLK3, TUBB1, ZAP70, PIK3CD, SI, ESR2, EPHX1, HTR6, NAE1, MAPK9, RARA, PLA2G4A, CDK1, PI4KB, MIF, CYSLTR1, OPRK1, P2RY12, MMP12, RARB, HIF1A, AURKB, CNR2, TACR1, CD81, IL1B, MMP3, CPB2, NOTUM, SPHK2, MAPK1, CA7, RPS6KA3, CLK3, CAMK4, CHRM3, PTGS2, MPG, GAA, VARS1, ACE, CYP3A4, SFRP1, F3, FUCA1, NQO2, ROCK1, NR3C2, MAP3K9, AHCY, MAP2K2, SREBF2, EZH2, NR4A1, FKBP4, GRM2, NR1I3, HDAC11, CA4, CPT1B, AVPR1A, NR1H3, TAOK1, MAPK14, MMP1, TGM2, PTGER4, HTR1D, GLRA2, ADRA2C, PRKAA1, TDP2, TPMT, PIM3, DDO, FAAH, SQLE, CACNA2D1, SCD, MTNR1B, NPC1L1, DSTYK, FRK, MAP2K3, DBH, SLC2A3, MBD2, CASP1, FBP1, ALOX15B, ADCYAP1R1, CASP8, PTAFR, TNKS2, DNM1, MAOB, ADRB3, GPR34, EGLN1, ALDH5A1, BTK, APP, IL2, DPP9, DRD1, DPP4, CCR2, PLA2G4B, P2RX7, PDE7A, HDAC10, AMPD3, RPS6KA1, BRD4, ALB, ERBB4, PPM1B, BRAF, PRKDC, IGFBP1, ELANE, SLC10A2, ADRB2, SIGMAR1, ODC1, NTRK2, LIG1, MELK, PRSS1, MT-ND4, ALK, CA9, FFAR4, BMP1, ADCY5, NGFR, ACP3, BRD3, MPI, SRD5A2, IGFBP3, NR1D1, PLAUR, ADRA2B, LGALS3, DTYMK, DDAH1, CHRM1, SRC, BRD9, POLR1A, PRCP, MAPKAPK5, SHBG, TNNI3K, SLC22A12, PDGFRA, ALPG, WNT3, PTP4A3, ITGA4, FLT3, KDM4C, GPR84, SLC5A1, PIP5K1C, ABAT, FCER2, CTSB, SERPINE1, CYP26A1, PSMB5, EIF4A1, BACE1, HTR1B, BRD2, ACHE, CAPN2, NRAS, PIN1, ABCG2, IGF1R, CPA1, CDK2, EP300, CSF1R, NLRP3, CSNK1D, LGMN, CASP6, NR1H4, PYGL, AGTR1, LIPG, PIP4K2C, LYN, BACE2, TNF, CPA3, AKR1C3, CDK6, P2RY1, EGLN3, NAAA, VDR, CA1, XPO1, PTPN11, ADK, CARM1, HPGD, PRKD3, MPO, ADAM10, HRAS, PRKCD, JAK1, CHUK, TAS2R31, HDAC1, EDNRA

Column: mmc1.xlsx-components-targets-Common_name
Genes (865): GSK3A, MGMT, NUAK1, ADORA2B, RORA, SLC16A1, MCL1, PRKCI, HSD17B1, PLAT, CTSV, NR1D1, ESRRA, MYLK, TRPA1, PIM2, PRKDC, GRM2, RAF1, MAOB, SHBG, ELANE, CCKBR, SRD5A1, MET, LYN, ALOX12, CA13, LCT, PTGS2, ALOX15, CTRC, KDM3A, GLUL, SRC, ADRA2C, PARP1, FKBP1A, PIK3CG, IKBKE, NR1H3, SLC28A2, PIM3, EPHX1, KLKB1, MAPK9, ITK, TPMT, PIK3CA, ITGB2, XDH, CDC25B, BIRC5, MTOR, PTPN11, GSR, CFTR, ERN1, SPHK1, IL6, NR1I2, PCSK7, MBD2, HDAC8, TAOK3, PRKCG, FFAR1, IMPDH2, PIK3CD, ANPEP, JAK1, MMP14, CTSL, TYR, FKBP4, NPY5R, PDK1, STK17B, CNOT7, PON1, RPS6KA5, PRMT1, NEK6, CASP6, MIF, ALOX5, F2, BRD2, CPT1B, DRD2, TGFBR1, ICAM1, JAK3, MAP3K8, SLC6A3, VAV1, ITGB7, GSK3B, CDK9, KIT, CDK5, ACE, CDK6, CA3, PLG, ERBB2, PLA2G5, EP300, OPRD1, PRKCB, MGLL, NQO2, LCK, SLC6A4, ENPEP, FRK, CNR1, ADAM17, CASR, ABAT, CREBBP, TXK, MMP2, MAP3K9, KDM2A, TNF, HIF1A, TAAR1, SMO, ADRB1, MAP4K4, DBH, PRKACA, FUT7, GAK, P2RY1, MPG, IGFBP3, TRPV1, ADORA1, PIP4K2C, KDR, MMP15, PKN1, BAD, TUBB3, SLC5A1, NR4A1, TNNT2, PTPRS, FLT3, CPA1, POLA1, F9, RARG, AKR1C3, NR1H4, GRIN2B, LSS, APH1A, FUCA1, CDC25C, NAE1, DAPK1, PLA2G4B, HMGCR, XIAP, CYSLTR1, PTGS1, CDK13, PSENEN, BDKRB1, PDPK1, CYP3A4, GPR35, GBA2, GCKR, DRD1, CXCR4, AKR1B1, PTPRF, ADORA2A, MKNK2, TOP2A, CD274, CPB2, HDAC2, HTR3A, PLAU, ALPL, EGFR, BACE1, DSTYK, ALB, KCNJ5, FTO, PHLPP2, TACR1, AKT1, CALCA, CYP24A1, LDHB, TDP1, MMP12, TYMP, CCNE1, KISS1R, REN, DHFR, PADI4, AMPD3, ACACB, CACNA2D1, PRKD3, FGFR1, MPO, NMUR2, PPARG, MPL, CSNK1A1, CASP8, CHRM1, LGMN, RARA, PLA2G1B, KCNA3, AHR, HTR6, PLA2G7, ALDH5A1, HAO1, AMPD1, SIRT2, RXRB, CD81, LIMK1, GCK, SCN2A, PTGER3, MAPK1, THRB, CHUK, SYK, IL1B, LGALS3, PTAFR, CDKL5, CES2, TACR3, AURKA, CCR1, FDFT1, GPR84, MMP7, NEU4, RORC, ALK, CA7, KDM4E, IGF1R, CAPNS1, RPS6KA1, PPP1CC, LTB4R, GABRA3, EPHB4, HCRTR1, LIPG, STK36, ADRA2A, BTK, ADRA2B, CCND2, CSNK1G1, STAT3, PDGFRB, BRD4, PRKCA, AVPR1A, F2R, NAALAD2, ICMT, NLRP3, CXCL8, PRKD1, CPA3, CLK1, ADK, NTRK1, CTSF, CASP1, ACVR1, UBA2, PIP5K1C, CAMK4, GRM4, VCP, CHRM5, TTK, PLA2G4A, ACACA, AXL, PTP4A3, NOTUM, BCHE, SLK, SPHK2, FNTB, BRAF, WEE1, NPBWR1, PGD, PLK1, GPR17, NR3C1, ACKR3, TLR4, SLC9A1, KCNJ3, MGAM, APLNR, EGLN3, AKR1C2, AKR1A1, DRD4, CDK3, MAPKAPK5, EPHX2, CTSS, CA6, OPRK1, FEN1, LGALS7, ERBB4, POLB, CCND1, SGK1, PLAA, RPS6KB1, ADORA3, GPER1, MERTK, HDAC4, KDM4A, GZMB, TAOK2, PYGL, PHOSPHO1, FYN, PDE4B, CSF1R, HDAC9, DRD5, SLC13A5, VRK2, RXRA, IGFBP2, TERT, ADRB3, MAP2K4, ESR1, FABP1, PGR, KDM5C, P2RY12, VDR, GLI1, CD38, PADI3, HSP90AA1, PRSS1, PRKCZ, IGFBP4, MVD, GCGR, CHRM2, IGFBP5, KIF11, TGM2, SCN10A, TBXA2R, DTYMK, CXCR1, ESR2, TAOK1, CAD, ABCC9, CDC25A, PPM1A, GRK7, MAP2K2, KDM4C, HSPA1A, HDAC11, MMP1, MPI, GSTP1, SLC22A6, DNM1, ADAM10, PSMB5, RET, BMP1, NFKB1, TK2, LDHA, P2RX3, GABRA5, CA1, GPR55, ACP1, CA14, CCNH, CA5A, F3, ESRRB, PFKFB3, HSD17B2, PGK1, DDAH1, PDE4D, KDM1A, CACNA1G, GRB7, MAPK8, KCNA5, FKBP5, ITGAV, FFAR4, EDNRB, NTRK2, FOLH1, SLC1A3, CFD, IL2, SLC29A1, ASAH1, ADRA1A, CCR9, OXTR, CARM1, HTR2A, MCHR1, UGCG, CYP19A1, PLK4, DYRK2, GUSB, COMT, HCRTR2, CSNK1D, GRM5, PTPN6, HPGDS, NAT1, CYP51A1, CCNB2, CBR1, NR1I3, FCER2, ECE1, SLC6A9, MKNK1, CCNB1, ADRB2, PRKCD, FLT4, TUBB1, ABCC1, CA2, MARK1, KLK2, QPCT, CYP2C19, CDC7, FABP4, CLK3, EPHB2, ALPG, AGTR1, DYRK1B, OPRL1, NQO1, PPARD, CYP11B1, ME1, PDGFRA, ROCK2, PARP2, SNCA, ACHE, CXCR3, DPP8, CYP17A1, HDAC10, EIF2AK2, HSD17B3, EZR, RARB, AR, GLRA1, PTGDR2, DYRK1A, PTK2B, HSD11B2, GABRR1, PTGIR, HIPK4, THRA, MMP25, MALT1, PDE10A, NRAS, TNNI3K, CHRM3, DAO, PTPN2, AVPR2, CAPN1, S1PR1, IDH1, PLA2G10, HSD17B14, PPARA, MMP8, HCAR2, CHRM4, AKR1C1, FASN, TBK1, GANAB, PNMT, VARS1, KDM5B, C5AR1, MAOA, NCSTN, ABCB1, IDO1, PTGES, KLK1, NUDT1, IMPDH1, MAK, SFRP1, MAPKAPK2, CYP26B1, GRIA1, MTNR1A, PLEC, KMO, SLC22A2, KDM5A, GRK2, AKR1B10, CCNA2, SLC7A5, HNF4A, NAAA, HTR2C, ERCC5, PRKACB, PRCP, HCK, CNR2, CCNA1, MAST3, ODC1, SCD, IGFBP6, F11, PDE5A, PIK3R1, TYMS, TRPM8, BRD9, PDE7A, MAPK14, SLC5A2, NEK2, SERPINA6, CMA1, CHEK1, POLR1A, P2RY10, CCNT1, VEGFA, TNFRSF10A, SLC2A2, CYP1A1, DRD3, AKR1C4, TNKS, PSMG3, AMY1A, ALDH1A1, CHRNA7, PDE4A, LNPEP, HTR7, HSD11B1, CA9, CISD1, ADRA1D, TLR8, ZAP70, CYP2D6, APP, HRH2, DHODH, AHCY, TK1, TYRO3, MMP3, AOC3, PAK4, CCR4, CXCR2, GPBAR1, KCNH2, PDE3A, AURKC, GLO1, INSR, XPO1, PIK3CB, RXRG, S1PR2, GAA, CA4, PTGER4, NOX4, NR1H2, CALM1, PABPC1, PDE2A, PIN1, RPS6KA4, CYP1B1, CHEK2, YWHAG, TNNI3, ALOX5AP, SLC22A12, ADCY5, NPC1L1, SLC6A2, ACLY, FLT1, FABP2, EIF4H, CPT1A, SERPINE1, GSTA1, PLA2G2A, MST1R, GBA1, HTR2B, GLI2, HDAC1, HDAC6, GABRB3, TACR2, PI4KB, PTGER2, LIPC, KCNN4, HRH1, FABP5, CCR3, CDK7, CYP2C9, TTR, FNTA, DGAT1, HSP90AB1, CSNK2A1, P2RX7, BCL2, ADCY10, HPGD, CDK2, GSTM2, TOP1, PRKAA1, STS, ITGB3, CAPN2, ITGA4, HDAC7, GABRB2, TLR9, SLC15A1, EIF4A1, FBP1, CCR2, APEX1, MAPK11, PHKG2, EZH2, HTT, F7, ALOX15B, SLC10A2, SI, JAK2, HAO2, GABRG2, PIM1, SLC2A1, TDP2, BACE2, CTSD, ATP4A, MMP16, TNKS2, PLK3, PTPN1, TAS2R31, CILK1, PHF8, PTK2, ENTPD2, CA5B, NADK, MAP2K1, CHRNB4, DPP9, ARG1, EDNRA, GABRA1, FPR1, HTR1D, BRD3, CYP1A2, SIGMAR1, PDE4C, MT-ND4, GLRA2, CES1, GRIN1, CCR5, ABCG2, PRKCE, MDM2, HDAC5, ABL1, CDK1, PYGM, NEK1, GCG, CHRNA4, SCN9A, EPHA2, DCTPP1, BCL2L1, SRD5A2, CASP7, SLC10A1, PRKCH, TYK2, HRAS, CA12, SORT1, GPR34, PDE9A, CAMK2D, SLC2A3, PITRM1, S1PR3, LARS1, KDM4D, MELK, ADA, OPRM1, PGF, IRAK4, F10, IKBKB, HTR4, APH1B, SIRT1, CASP3, HTR1A, ADAMTS5, AURKB, ACP3, DUSP3, RPS6KA2, MAPK3, KDM6B, IGFBP1, ITGB1, LIMK2, QDPR, WNT3, PTGDR, SREBF2, RPS6KB2, MMP10, GPR18, NOS2, MMP26, ROCK1, PLAUR, CDK8, MAPT, GRIA2, NGFR, MMP9, CDK4, ADRA1B, CRHR1, CCKAR, ALDH2, FAAH, CYP11B2, TSPO, PTGER1, CAMK2B, DPP4, GABBR1, MAP2K3, MME, PPM1B, CTNNB1, FGFR3, CYP26A1, MMP13, MTNR1B, KCNMA1, NR3C2, EGLN1, PTK6, TBXAS1, BMP4, PGGT1B, CTSC, RASGRP3, PSEN1, IDE, CTSK, MAP3K10, FABP3, LRRK2, G6PD, MAPK10, LIG1, SQLE, HTR1B, AMPD2, CTSB, UGT2B7, HSP90B1, GRK6, ADCYAP1R1, PTGFR, CTSA, RPS6KA3, RELA, PNP, PREP, HDAC3, NEU3, CPT2

Column: mmc1.xlsx-886-drug_target-VDR
Genes (884): DSTYK, HTR4, S1PR2, UBA2, ICMT, PDGFRA, CD81, TAAR1, IDH1, SHBG, HDAC8, PARP1, STS, DHFR, KDM4A, MYLK, FGFR1, NPC1L1, C5AR1, CES2, FFAR1, RPS6KA4, GSK3A, TLR9, APLNR, TTK, HTR7, SLC5A2, CCR9, SRC, CTSV, MAP2K1, CCR5, FPR1, MMP12, AHR, GPBAR1, SERPINE1, ADAM10, HMGCR, VEGFA, SIRT2, JAK2, PSEN2, PGF, KDM1A, MPI, AKR1C4, KISS1R, PYGM, GANAB, ADRA1D, PPARD, DYRK2, SLC22A2, SLC2A3, PRMT1, GPR17, PLK3, MMP15, BTK, CNOT7, RELA, STK17B, ITGAV, FGFR3, CAMK4, EPHA2, ADCY10, MMP10, PNMT, CPT1B, MMP16, PRKCA, PFKFB3, CTSL, CCNB2, POLB, AMPD2, YWHAG, ICAM1, ACLY, CACNA1G, CALM1, PTPN2, KMO, PYGL, DYRK1B, CFD, NAAA, HTR6, TBK1, FAAH, DUSP3, RPS6KB1, CSNK1A1, MTOR, CHUK, PIM2, CYP51A1, NCOR1, PTPN6, HTR1A, TNNT2, PRKCG, ACE, MAPK3, F10, GPR34, LIMK2, MMP13, ACP1, MAOA, ALDH5A1, F7, PPM1B, PPM1A, IGFBP6, GRM4, HRH1, CALCA, UGCG, TBXA2R, GABRR1, ITGB7, RARB, XIAP, DGAT1, AKR1A1, PNP, CAPN2, GABRA2, SFRP1, PRKCD, GRM2, HSP90AA1, VCP, ACP3, CFTR, ADA, F11, PLA2G5, CDK6, AOC3, GSTA1, PRKCE, RAF1, EGLN1, FKBP1A, PTGER3, OPRM1, ADAMTS5, TAOK1, S1PR1, XPO1, PTGES, CXCL8, HPGDS, PIM1, PTP4A3, PDE4D, ODC1, MAPK10, PHF8, CACNA2D1, PLAU, BDKRB1, SAE1, GPER1, PSMB5, MKNK1, NOX4, PTK6, HIPK4, NPY5R, TACR1, PDE7A, SIRT1, CDK5, MAP2K4, HCAR2, LIPC, CMA1, NGFR, MMP26, CNR1, LDHB, MMP7, RORC, SCN9A, NR4A1, ALPG, TNFRSF10A, TYR, P2RX3, SLC16A1, PLA2G10, AVPR1A, FYN, CCND3, CNR2, DDAH1, LNPEP, NAALAD2, CAMK2D, CCNA1, SLC28A2, PRKCI, NR1H3, SLK, HDAC7, PLK1, TNNI3K, CSF1R, CYP2D6, ADRA2C, TAS2R31, MMP3, LRRK2, PDE4A, ADK, BMP4, NRAS, BACE2, MAPKAPK2, CARM1, TXK, EZR, CCR3, AR, CCNE1, KLK2, OPRK1, KCNJ5, AKR1C1, ENTPD2, IL6, MGLL, CASR, IGFBP1, FBP1, JAK3, HTT, EP300, RARA, PTGDR2, GSK3B, KIF11, MKNK2, CA1, CHRM1, RPS6KA5, KDM5B, DAPK1, GPR55, CPA3, SORT1, SLC10A2, CCR1, BMP1, ABCC9, ACKR3, CSNK1D, ADRA2A, SCD, FABP3, PTGIR, ERCC5, CYP1B1, AKR1B1, INSR, PRKCB, LIPG, ANPEP, MMP14, MAPK9, PLK4, CHEK2, CTSA, NR3C2, TLR8, FABP4, ADRB3, KCNA3, STK36, PIN1, PIK3CD, PRKCH, CA6, AKR1B10, JAK1, FUT7, NEK6, CCKBR, IL2, ACHE, EIF2AK2, KCNN4, PSENEN, CHRNB2, PTPRF, SREBF2, BIRC5, ITGA4, KDM3A, APH1A, SLC6A2, GLI2, CDK3, SLC7A5, GBA2, PTK2, EDNRA, HDAC1, LGALS3, GRIA2, CCR4, P2RY10, BRD3, ITGB3, MAK, PTGFR, NR1H2, DBH, CXCR2, CRHR1, ATP4B, IRAK4, FNTA, MGAM, AGTR1, BRD2, XDH, MAP2K3, SLC22A12, KDM5C, WNT3, CYP2C9, PDE4B, IGFBP5, PRKD1, PLAT, NEK1, ITGB2, MAP4K4, CTRC, NADK, AURKA, KCNJ6, TRPM8, GCGR, PTGS2, QDPR, CXCR1, CES1, KCNJ3, NCSTN, CDK5R1, DRD4, HSD17B14, SERPINA6, CASP8, NEU3, CYSLTR1, ABCB1, CTSD, GRIN1, GLRA2, MDM2, ACACA, NR1H4, PLA2G7, GABBR1, TLR4, ADRA2B, HAO1, NPBWR1, PPP1CC, SLC9A1, ADORA2A, CDK9, SLC2A1, GABRA1, RASGRP3, GLRA1, RPS6KA2, KDM2A, EPHX1, TUBB1, CTSF, BCL2L1, ALK, NAE1, PRKCZ, SLC6A9, CCND1, MMP2, HTR2C, ADCYAP1R1, TOP2A, CCNB1, NQO2, KCNMA1, FLT4, CLK1, GRB7, AHCY, ALOX15B, SCN10A, CAPN1, CDC7, PHLPP2, QPCT, CTSS, CTSK, GRIA1, PRKACA, GRM5, ERN1, MPO, FKBP5, APEX1, CPT1A, KDM4C, PHOSPHO1, BRAF, GCK, CYP26A1, DAO, CA4, NQO1, SMO, ERBB4, NFKB1, LARS1, SLC5A1, PLA2G2A, SI, CASP7, GRK2, DPP4, KDM4E, FEN1, IDE, PI4KB, PLA2G1B, TK2, EDNRB, WEE1, GLUL, ALOX15, ADRA1B, IGF1R, MVD, TNKS2, NUAK1, BAD, NOS2, HDAC4, ADORA1, FTO, CAMK2B, S1PR3, F9, SLC6A4, CISD1, IDO1, CDC25C, AXL, EPHB2, CA5A, DTYMK, PARP2, TDP1, LCK, ABCG2, ROCK2, RXRA, ALOX12, CYP26B1, HSP90B1, IGFBP2, NTRK1, PLAUR, TDP2, HCK, GSTP1, CDK8, TOP1, AURKC, PDK1, HAO2, NAT1, HPGD, CA13, MET, TNNI3, SYK, HTR1D, CD274, HDAC5, PGD, MME, CILK1, GCG, RPS6KA1, MALT1, GRK7, CYP3A4, PIP5K1C, FKBP4, CAPNS1, SQLE, PTGDR, GABRG2, PDE3A, DHODH, CXCR4, HSP90AB1, CPA1, PTPN1, EZH2, TNF, CA14, NR3C1, CA3, CDK4, F3, PIK3CB, CA9, PSMG3, DCTPP1, PLG, LSS, GABRA3, LIG1, NR1I3, RPS6KA3, CYP17A1, CCNT1, CHRM3, SLC2A2, TBXAS1, DRD2, AKR1C3, PIM3, SLC22A6, ITGA2B, GSR, HTR1B, HRAS, CCNB3, HIF1A, ALDH1A1, MERTK, POLR1A, INCENP, CASP1, ITGB5, HTR2A, VAV1, TACR2, IL1B, MCHR1, ROCK1, ACACB, PRCP, FFAR4, CCNE2, ARG1, CYP19A1, SLC29A1, SPHK2, ADRB2, ADAM17, CYP2C19, PABPC1, LGALS7, MAP3K9, MELK, REN, SRD5A2, OPRL1, PTPRS, MAP3K8, CDK7, MAOB, NMUR2, GABRA5, PAK4, PLA2G4B, CTNNB1, CDC25A, MGMT, HRH2, ME1, PPARG, ABAT, CDK13, NR1D1, CXCR3, SRD5A1, NTRK2, CHRM2, PRKACB, CHRNA3, PGK1, CPB2, CCNC, PTGS1, EPHB4, MMP8, FABP2, CA7, HDAC10, OXTR, MAPKAPK5, EGFR, PIP4K2C, MMP9, ADCY5, IMPDH2, BRD4, CHEK1, TNNC1, GLI1, ECE1, KDM5A, AMY1A, CDKL5, SLC15A1, CSNK2A1, ADORA2B, PSEN1, HCRTR1, PLA2G4A, KIT, DYRK1A, ADRB1, ALDH2, MAPK1, ITGAL, PHKG2, THRB, CASP6, ADRA1A, DPP8, PDE5A, CD38, ESRRB, PPARA, GZMB, DRD3, CA2, EIF4H, KDR, P2RY1, PTGER1, CDC25B, DNM1, HSPA1A, SLC6A3, GABRB3, CHRM4, MAPK11, AMPD1, SNCA, ALPL, PIK3CG, F2R, G6PD, NUDT1, TYK2, HSD17B3, ALOX5, RXRB, GRIN2B, CCND2, POLA1, FCER2, MAPT, PTGER4, F2, CYP1A2, PRKAA1, ITGB1, ALB, IGFBP4, MAP3K10, RXRG, PRKDC, OPRD1, CHRNA4, AURKB, AMPD3, ESR2, HSD17B2, TK1, CHRNB4, CCKAR, CTSB, CREBBP, PTK2B, SLC13A5, CDK2, THRA, CYP11B1, PON1, TAOK3, VARS1, PADI3, PDE4C, CYP24A1, ATP4A, IKBKE, ADORA3, DRD5, TYRO3, NOTUM, TNKS, GCKR, DPP9, PRKD3, BRD9, PKN1, COMT, SGK1, PLAA, TPMT, MPG, GABRB2, RORA, GLO1, P2RY12, SLC10A1, CCR2, TUBB3, TSPO, RET, PTPN11, PDPK1, PITRM1, APH1B, GPR84, HDAC6, CHRNA7, TYMS, GSTM2, KLKB1, LYN, PGGT1B, TGFBR1, PLEC, PGR, UGT2B7, CA5B, BCL2, CCNH, CASP3, AVPR2, CPT2, ENPEP, FLT1, FABP1, GAK, PIK3CA, TACR3, MPL, GRK6, LTB4R, PTGER2, ACVR1, SPHK1, MTNR1B, VRK2, CLK3, MARK1, PRSS1, MAPK14, CA12, TAOK2, EGLN3, SIGMAR1, MT-ND4, HNF4A, HTR2B, FUCA1, CDK1, HDAC3, SLC1A3, FLT3, ESRRA, CYP11B2, TERT, SCN2A, FABP5, KCNH2, MIF, RPS6KB2, CBR1, CYP1A1, STAT3, TGM2, HDAC2, HSD11B1, TRPV1, PADI4, BACE1, MST1R, GBA1, TRPA1, MMP25, FRK, MAPK8, HDAC11, PDE10A, PCSK7, NCOR2, NLRP3, ZAP70, HCRTR2, MMP1, IGFBP3, TYMP, HTR3A, APP, CAD, KDM4D, ASAH1, CSNK1G1, FASN, LGMN, PDE2A, RARG, NEU4, BCHE, HDAC9, KCNA5, FOLH1, GAA, ESR1, MAST3, GPR35, HSD11B2, CTSC, GPR18, FDFT1, DRD1, GUSB, PDE9A, IMPDH1, ALOX5AP, ABCC1, LIMK1, GRIN2A, KDM6B, MBD2, MAP2K2, MTNR1A, AKT1, CCNA2, PIK3R1, FNTB, LDHA, CHRM5, HSD17B1, ABL1, PTAFR, LCT, PDGFRB, NR1I2, EPHX2, KLK1, MCL1, ELANE, ERBB2, TTR, AKR1C2, IKBKB, EIF4A1, ITK, P2RX7, PREP, NEK2

Column: mmc1.xlsx-596-Intersection_target-MMP2
Genes (595): BRD2, LDHA, OPRM1, BRD4, IGF1R, NQO1, SLC16A1, SYK, PDPK1, MMP16, RAF1, F2, MCL1, EDNRB, PRKACA, CCNT1, PLG, THRA, CHRNA4, DYRK2, MAOB, GSR, PDE4C, SLC9A1, CCKBR, GSTM2, BACE1, MAPK9, MALT1, TNKS2, CDC25A, PTGIR, MAPK3, CYP2C19, AVPR2, CCNH, MAPK8, KCNH2, ERCC5, CMA1, KIT, SLC15A1, CXCL8, BRAF, ABCC1, HSP90AA1, BMP4, EZR, PRKD1, AURKA, DBH, F11, KLK1, CAD, CDC25B, PLAU, BCL2, TERT, IL2, PPARA, CTSL, SPHK1, CA5A, NR1D1, MAP2K1, EGFR, MAPK10, HSD11B1, TNNI3, TRPA1, PDE4B, PPARG, ADORA1, INSR, C5AR1, DRD4, ALOX12, TYMS, LIPC, PRKCA, PRSS1, KDM1A, PRKCD, LIG1, ACP1, PNMT, PIK3CG, VDR, RARA, HDAC9, LRRK2, STK36, HSD17B2, PDGFRB, AXL, CHRNA7, RELA, CCNA2, MYLK, CHRNA3, PRMT1, CBR1, NR1H2, ADRA1D, TGM2, MTOR, CHEK1, HRAS, MAP2K2, VAV1, FABP4, ADAM10, DYRK1A, NRAS, IGFBP2, SLC22A12, ADRB3, XPO1, ACACB, IGFBP1, ITGA4, SREBF2, HDAC7, PYGM, KDM5C, LSS, EP300, ZAP70, MMP15, PRKCE, CASP3, ADCY5, GPR35, NGFR, CXCR2, LTB4R, TOP1, CDK7, MME, HTR2A, DRD1, TNNC1, POLB, NTRK1, GRIN2B, PGK1, SRD5A1, PLAUR, CAMK2D, CTNNB1, FKBP1A, CDK6, ECE1, CXCR4, XDH, AKR1C3, ALDH2, ESR2, ACVR1, HSD11B2, HRH2, CRHR1, HDAC2, HTR2C, GCK, RPS6KA3, ITK, PNP, CNR1, RORC, S1PR2, PDGFRA, SI, PIM1, AKR1A1, ADORA2A, GUSB, CALM1, ROCK1, TTK, MAP2K4, CA4, CTSC, FLT3, MPO, PRKCZ, SLC2A1, CASP8, ADAM17, PPARD, TNNT2, TLR4, FTO, CPB2, HPGDS, FKBP5, CTRC, CXCR1, CYP17A1, BMP1, TYR, SLC7A5, RET, BCHE, DPP4, ESRRB, CASP1, FUCA1, SLC22A2, ADCYAP1R1, ITGAV, PLK1, REN, PON1, CFTR, HDAC3, GPBAR1, FASN, CA9, MGLL, TNKS, EPHB4, SNCA, VCP, TBXAS1, DYRK1B, F10, TBK1, HDAC1, CD274, CYP11B2, KCNN4, HTR1B, MAPT, TNF, PTK2B, ALOX5, SLC10A1, STS, ACKR3, MPL, TK1, PDE9A, SPHK2, ANPEP, PLA2G2A, AKR1C1, PDE5A, PTGER4, KIF11, CDC25C, GABBR1, ITGB1, GRK6, LIMK1, CHEK2, TGFBR1, MERTK, PLK4, CES1, CARM1, CTSS, PHKG2, ERBB4, CAPN1, MMP7, G6PD, MET, VEGFA, SORT1, MBD2, CYP51A1, CALCA, LNPEP, PDE4A, IDO1, NEK1, ADK, CPT1A, CDK4, S1PR1, PLEC, FDFT1, ADORA2B, PADI3, IKBKB, MMP12, COMT, PLA2G10, MAPK1, NR4A1, POLR1A, IGFBP6, CDK13, HDAC5, CCKAR, ADCY10, MMP14, SIRT2, ADRA2C, P2RX3, CHRNB4, ITGA2B, CHRM3, ADRA2B, CA12, AHR, TACR1, CYP19A1, PTGS2, MMP9, SERPINE1, HTT, RARB, ENPEP, CTSK, HNF4A, PDE3A, TYMP, CCND2, PIK3CB, CDK8, ITGAL, SLC29A1, ALK, P2RY1, CDK5, MMP8, CAMK2B, KLKB1, HSP90AB1, CACNA1G, SLC6A4, JAK2, CES2, P2RY12, CTSA, CCND3, JAK3, MMP13, HSP90B1, HRH1, TACR2, PLA2G7, ESR1, PRKDC, ABCC9, ASAH1, PLA2G1B, CD38, PGD, FGFR3, ALOX15, F2R, PPP1CC, PRKAA1, HDAC6, EPHB2, TRPV1, IL1B, OPRD1, NR3C2, AKT1, TAOK1, MGAM, HTR4, CHRM2, PTPN11, CCR5, ABCG2, CA1, KDR, RARG, PTGER2, ADRB2, MGMT, MAP2K3, GABRA1, TPMT, KCNJ6, NLRP3, AR, CA2, ROCK2, CACNA2D1, PGR, FPR1, CCR1, CASR, TSPO, PIK3CD, GSTP1, ABCB1, CASP7, CYP1B1, CPT2, ITGB3, MST1R, PPM1A, FAAH, EPHX1, ALB, IGFBP3, PYGL, AKR1B1, NR1H3, FLT4, OXTR, CYP1A1, LDHB, CDK1, GANAB, NR3C1, PSMB5, PARP1, BIRC5, ODC1, CCR2, CYP26A1, APEX1, LYN, SGK1, CREBBP, HDAC4, XIAP, ELANE, KLK2, PDK1, EDNRA, DRD5, IL6, GRK2, NOX4, SLC5A1, CYP3A4, CHRM1, AMPD1, SERPINA6, CSNK1A1, LGALS3, PLA2G4A, PADI4, GZMB, PDE4D, ALDH5A1, CTSB, CYP2D6, GLI2, PGF, PIK3R1, CASP6, CYSLTR1, UGCG, CCND1, SLC6A3, TLR8, TTR, P2RX7, SRC, F7, TRPM8, SMO, MMP10, IGFBP4, ALPL, NR1I2, EZH2, RPS6KA5, HTR1D, ADORA3, AGTR1, ERBB2, FOLH1, CCNB1, JAK1, CSF1R, MDM2, MMP1, HMGCR, ABL1, CCR3, WNT3, PSEN1, HCRTR1, FYN, GRIN1, LCK, ITGB5, PTGS1, MMP3, NUDT1, CCR4, GAA, GABRA2, PRKACB, PTK2, PTPN6, KCNMA1, IGFBP5, GABRB3, MAPK14, NOS2, PTGDR, IDE, FEN1, CHUK, CD81, POLA1, CA14, RORA, CYP2C9, ADAMTS5, NFKB1, CYP24A1, ARG1, CDK9, MIF, KISS1R, CDK2, ITGB2, PTPN1, HTR3A, APP, GLI1, HIF1A, KCNA5, HSPA1A, ADRB1, TNFRSF10A, RPS6KB1, PIN1, ALOX5AP, DRD2, IDH1, F3, EGLN1, EPHX2, CTSD, F9, ADRA1A, BCL2L1, ADRA2A, SCD, RXRA, ACHE, TBXA2R, ACLY, HDAC8, AHCY, AOC3, SQLE, PARP2, CYP1A2, PTAFR, ICAM1, STAT3, FABP3, DHFR, ERN1, CFD, PTGDR2, CHRM5, PLAT, MAPKAPK2, SLC6A2, RPS6KA2, CCNE1, TLR9, DPP9, TACR3, HCK, NR1H4, ADRA1B, HTR1A, CPT1B, CXCR3, FLT1, RXRB, SLC22A6, ADA, FGFR1, EIF2AK2, AKR1C4, PIK3CA, FCER2, ACE, CAPN2, BTK, ACACA, HPGD, NTRK2, NR1I3, GSK3B, NAT1, SIRT1

Column: mmc1.xlsx-136-targets-FKBP5
Genes (135): CDC25B, CCNA2, FKBP1A, SNCA, PIK3CA, TNFRSF10A, PTPN11, MAPKAPK2, HDAC2, CTNNB1, JAK1, PGF, APP, CASP8, PTPN1, CDC25A, CCNB1, NTRK2, PLAT, CDK7, CCNT1, CDK2, KDM1A, ESR1, BRD4, NFKB1, SIRT1, AKT1, FLT4, HSPA1A, PIK3CB, CXCR1, CXCL8, PTK2, ITGB1, PSEN1, TYMS, STAT3, PGR, PIK3CD, PLAUR, INSR, ZAP70, CASP1, VAV1, SERPINE1, F3, SLC6A3, RPS6KB1, LSS, CYP51A1, GRIN2B, PLG, RELA, ITGB3, PLAU, SORT1, EZH2, ITGAL, TGFBR1, ITGA2B, GRIN1, TNNT2, FLT1, HDAC1, CCND3, IL1B, IGF1R, TNNC1, CHUK, ACVR1, TNNI3, BACE1, ICAM1, HDAC6, ITGB5, DHFR, RAF1, EP300, NRAS, CHEK1, GSK3B, PPARG, TERT, PLK1, MAPT, NLRP3, NGFR, HTT, MAPK14, CDK6, BRAF, CHEK2, NR3C1, CXCR2, HSP90AA1, CDK4, MDM2, AR, CDK9, SRC, SYK, XIAP, CREBBP, MBD2, F7, CASP3, LRRK2, HIF1A, AURKA, IKBKB, CCNE1, NTRK1, MAP2K1, CCNH, EGLN1, ITGA4, KDR, ITGAV, MAPK1, ITGB2, JAK2, CDK1, CDC25C, CCND2, MAP2K2, VEGFA, EGFR, CASP7, MTOR, CCND1, AHR, ERBB2, HRAS, PIK3R1

Column: mmc1.xlsx-String_0_999-node1; mmc1.xlsx-String_0_999-node2
Genes (136): CCND3, HDAC6, STAT3, EZH2, BRD4, CREBBP, TNNT2, PGF, PGR, TNNI3, PIK3R1, HTT, SLC6A3, CASP8, CCNA2, PSEN1, RAF1, ITGB5, PIK3CD, SERPINE1, ITGB1, CDC25A, ITGB3, GRIN2B, CHUK, CASP3, CDK9, PLAU, CDK4, CCNB1, TNFRSF10A, MAPT, VEGFA, MAPKAPK2, GRIN1, XIAP, HDAC2, F3, ITGAV, ERBB2, APP, CCNT1, ACVR1, CDC25C, SYK, CDK7, EGLN1, IL1B, JAK1, JAK2, GSK3B, BRAF, FLT1, PLAUR, LSS, MBD2, CCND2, CASP1, CDC25B, PTPN11, RELA, CXCL8, PLK1, CXCR2, ITGA2B, TYMS, FLT4, RPS6KB1, CDK6, MAP2K1, PLG, AURKA, IKBKB, EGFR, HIF1A, PTPN1, NFKB1, TERT, HDAC1, CHEK2, HSPA1A, NGFR, CCNE1, NLRP3, FKBP5, CDK2, CXCR1, BACE1, ITGAL, CYP51A1, ITGB2, CTNNB1, EP300, PTK2, ZAP70, NTRK1, TNNC1, SRC, SORT1, AR, ESR1, CCND1, F7, CCNH, PLAT, MDM2, SNCA, TGFBR1, DHFR, HRAS, MAP2K2, KDM1A, INSR, MAPK1, NRAS, AHR, MAPK14, NR3C1, AKT1, ITGA4, PPARG, ICAM1, PIK3CA, CDK1, IGF1R, NTRK2, LRRK2, MTOR, FKBP1A, VAV1, SIRT1, CHEK1, PIK3CB, KDR, CASP7, HSP90AA1
